Source: Rummagene, which extracts columns of genes from supplementary tables. Genes are given as human symbols even where the study used another organism, and not in the table's order.

Genes (28): NEU1 LIPC GLB1 SUMF1 FUCA1 PNPLA2 HEXA GPIHBP1 TPP1 APOE SMPD1 APOC2 LIPA GM2A CYP27A1 GBA1 LPL APOB PCSK9 CLN3 GALC LDLR HEXB NAGA ASAH1 GLA APOA5 ABHD5
Column: ijms-21-06113.nxml--Gene_Deficient_Enzyme_Protein

Paper: PMC7504288
